Source: Rummagene, which extracts columns of genes from supplementary tables. Genes are given as human symbols even where the study used another organism, and not in the table's order.

Genes (11): IL18, IL27, IL9, IL2, IL10, IL13, IL5, IL22, IL4, IL17A, IL6
Column: main.nxml--Unnamed_0
Caption: IL-10, IL-12, IL-13, IL-23, IL-27. The raw dataset can be accessed on github, https://duke-hhis.github.io/reference-range/#/. **Table 1**  Dataset of plasma cytokines in healthy human adultsCytokinesIFN-γTNF-αIL-2IL-5IL-10IL-17IL-18IL-21IL-22GM-CSFIL-1βIL-4IL-6IL-9IL-12IL-13IL-23IL-27

Paper: PMC7900339
